Paper: PMC11523301
Gene lists read by software from the paper's tables and supplementary files (Rummagene). Names were converted to human gene symbols, whatever the organism studied; row order is not kept.

Column: main.nxml-Table_II-CEAP_class
Genes (5): C2 C3 C4A C5 C6
